Paper: PMC8983390
Gene lists read by software from the paper's tables and supplementary files (Rummagene). Names were converted to human gene symbols, whatever the organism studied; row order is not kept.

Column: NIHMS1789669-supplement-6.xlsx-S5-Supplemental_Table_5_Screen_data
Caption: found that lethality was suppressed in 17 of 37 genes tested (46%; Figure 2A; **Table S5**)
Genes (68): ACE, TSC2, CSAD, TANC2, USP30, KDR, ALDH18A1, KDM2A, ABCC5, PRPS1L1, AK1, TRIP12, BMP1, GCLC, MEGF11, PTPRF, CLIP2, NPFFR2, PRKD1, PDGFRB, PITX1, CTNNB1, P4HA2, SRCAP, PELI1, ACHE, GRIA1, ALDH3A1, RALGAPA1, JUP, BCHE, ITGA8, MINK1, ABCC4, TRPM7, ABL2, TRPM1, BEST3, ALDH1L1, MBNL1, MYH9, ELAVL3, LRCH4, NCOR1, PXDN, GLRA2, PDK2, BAIAP2L1, PLXDC1, HTR1D, CAT, IRF2BPL, EPHA1, GRK4, DPYSL2, EPHB1, PC, KCND3, DPYSL3, MAP4K1, MADD, SCARB2, GPC5, TRPM6, CLCNKB, SLC23A1, CHST2, ATP2B2

Column: NIHMS1789669-supplement-5.xlsx-S4-Unnamed_3
Caption: candidate genes for both reference and variant human cDNA transgenic fly lines (Figure S1; **Table S4**)
Genes (78): MBNL1, ALDH3A1, IRF2BPL, ATP2B4, DST, FRYL, PLXDC1, ACHE, ITGA8, ABL2, EP400, ACE, KMT2C, KDR, TNIK, NCOR1, YIPF5, NLGN3, LRCH4, TRPM1, P4HA2, SCARB2, CTNNB1, CLIP2, MYH9, PDGFRB, TRPM6, CSAD, TSC2, TRPM7, ARID1B, DOCK4, PTPRF, LRP1, GPC5, TRRAP, PXDN, CLCNKB, SEMA5A, FGGY, TMEM201, ZMYND8, TANC2, SH2D3C, LAMA1, MACF1, PXDNL, DOCK1, TRIP12, GRK4, ABCC5, CHST2, MINK1, ALDH18A1, BCHE, UNC80, PDZD2, PDK2, BMP1, CRHR1, PTK7, NPFFR2, MYH3, ABCC4, SRCAP, CAT, ATP2B2, JUP, ITGA2B, MTCL3, MYO7B, PRPS1L1, LAMA2, GRIA1, PITX1, RALGAPA1, PPP1R9A, CASK

Column: NIHMS1789669-supplement-2.xlsx-S1-Supplemental_Table_1_Conserved_genes_from_Simon_s_Simplex_Collection_in_Drosophila_melanogaster
Caption: or weak ortholog candidates in Drosophila (cut off: DIOPT <4/16; Hu et al., 2011; **Table S1**)
Genes (1030): PDIA2, SLC16A3, SNRK, DNAH9, SLC26A5, PUS7, P4HA2, CES2, HDAC9, TAF6, MARK3, GRIK5, DPP6, BAZ1A, EIF2AK3, MBD2, PDIA4, TPR, STRIP2, OPLAH, TCERG1L, TENT2, SMAD4, AP3D1, ITPR1, PTPRK, DCAF5, GDI1, FBXL6, PEPD, TENM2, ARID2, ALDH3A1, IREB2, TACO1, SLC22A6, APOB, JAK1, PPP2R1B, SLC22A11, GCLC, ZSWIM8, RAN, HSD3B1, SRF, KIF13B, SH2D3C, TRPV4, ZC3H3, TSR2, CEBPG, BCCIP, CD151, NCAPD2, CARS2, PCNX1, USP7, UNC45B, ACHE, MAN2B1, DLX3, NR4A2, ECD, CACNA1D, ANKRD17, ADAMTSL1, KCNC1, RAD51, NDRG3, TLE4, PRKCA, BIRC6, BAZ2B, SRRM2, DZIP1L, SEMA4G, TIMCC, PRPSAP2, PBX4, MAGEC1, GTF3C1, CLCNKB, PPIP5K2, SETD1B, BRD3, LAMB1, NBEAL2, KCNJ3, MRRF, C2orf42, GRM5, MTOR, DARS2, PKM, CCT6B, PGA5, NSUN7, RRAGC, FAT2, RFX7, GGT7, PNISR, GPCPD1, CPT1B, PDLIM1, MCTP2, MED12L, SFPQ, MCOLN3, LSG1, EPHA1, MYOCD, CPA4, HCN4, CLCN7, VPS13D, SLC41A3, NR2F1, TNPO3, ANK2, TAOK3, RAB43, NFASC, GRK3, SDC3, MAPK13, SPEG, TMEM120A, MTMR8, ARID1B, KIF21A, DUSP14, PITPNM3, RHOT2, STAT1, CISH, H3C8, POLG, UBXN6, MTCL1, LRP1, POLD1, HDLBP, FABP4, SLC6A1, TOP3B, PPP2R5D, SLC39A12, MNS1, ATIC, DOCK4, MAPK8IP1, LNX1, BRPF1, SNX5, PLPP2, DNAH5, CNTNAP4, TDP1, ZFYVE26, LIX1, ELOVL1, RUFY2, PPFIA1, USP46, APAF1, TUBB4B, CMAS, PSEN1, ACTR6, DNAJB5, BNC1, CARS1, CCDC22, FERMT1, KDM2B, PDK2, PTPN7, PLOD2, DIS3L2, PRMT8, SMAD2, TRMO, POLR2M, INPP5B, RALGAPA1, ESS2, SF1, TRIO, SRPRA, MYBBP1A, URB1, TUBGCP5, DDX20, PKN1, HECTD1, EIF4G1, PLEKHG2, ECHDC3, PLXDC1, PPRC1, SHPRH, RGL1, TEFM, MTMR9, USP24, TBCK, HPF1, SPTAN1, PGRMC1, TLK2, DST, ALDH18A1, DNAH7, EFR3A, ECE2, HDAC1, RORB, STK11, EVL, A2ML1, POGLUT1, TUBGCP4, INTS7, PRPF18, HEY1, SLC12A9, KDM1A, EEF1A2, CDC34, KLK1, AKAP1, PACS2, TRPV5, SETBP1, PSMC4, DLC1, PCDH15, NUP210, ZC3H12B, MYH9, SLC6A8, SV2B, STT3A, MYT1L, DYSF, DCAF12L1, PRUNE2, HADHA, TENM4, SF3B1, GSAP, FGGY, TRIP11, MMP15, TBC1D31, USP30, DOCK1, MEGF8, GRK4, TMEM214, LPIN2, ATP12A, IKBKB, BMP1, EMC4, ALS2, CHD3, PSMC5, HADHB, KMT2C, CRHR1, ABCB6, MTMR2, CCNB1, MCCC2, ZFPM2, PHACTR2, VPS13A, SSRP1, ATOSB, PLXNA2, CCNB3, SCN3A, DENND4A, ELAVL3, MTCL3, ZMAT5, EPB42, HACD3, RICTOR, SDK2, RNF151, MANBA, KMT5B, HSPB2, PBRM1, CEP135, SCN4A, UBB, DCAF11, NF1, USP34, HSD17B2, MICAL2, NFXL1, PIEZO2, EPRS1, LIPT1, RTCA, HSPA4, GRIA1, LAMP3, DIDO1, SRCAP, SLC30A5, EBAG9, TXNDC5, AMPD2, RANBP2, CHD8, INSR, CROCC, MYO1E, SETD5, ABCA8, LIMK1, LHFPL3, PPP5C, CACNA1G, KIFC3, RYR3, UGGT1, ARHGEF10L, EP400, LRRC40, BRPF3, SLC6A13, SHOX, TRPM1, GRM7, FNBP1L, ACACB, NDUFA12, ZMIZ2, CYP3A43, SEC24A, CACNA1H, CAPN10, TSSK2, PDIA6, DUOX2, INTS10, CDC42BPB, FGD3, CCNJL, FCGBP, HECW2, ZFHX3, KANSL1, CHRNB1, EIF3J, MED24, ATP4A, PITX1, SIN3A, WDR4, CAPN12, DUS1L, CYP4F3, TTLL5, ETV6, PTGES, ANP32D, SLC35H1, MAGEA3, RNF25, GPN1, CLIP2, CHD7, SEMA4C, LVRN, BCORL1, SLC9A3, AMY2B, SNAP91, FLII, SCN1A, GNAO1, MICOS13, ABHD12, PDSS2, LIPT2, PXDN, VNN1, CAD, SIK1, LRRK1, CYP4F12, EIF3G, PTPRZ1, HDAC3, VPS39, RIC8B, ADAM18, RIC1, RIMS2, KIRREL3, APC2, PLXNB3, IRF2BPL, RCOR2, TRAK2, ANO6, FSHB, AFG2A, VPS4A, WDR45, SLC22A24, EIF4A1, ARPP21, LAMA4, PSMG4, LAMC3, MADD, LLGL1, HIGD2A, MTERF4, LRP11, STAG3, GATA4, EIF4G2, GPS1, DNAH17, YIPF5, SBF2, TKTL2, CDK19, CRTC3, MAP4, FAT1, GRM6, PTPN11, PDE6C, CAPRIN2, GOLGA4, CEP162, DNAJC13, KCTD20, WDR26, A2M, HERC2, HELQ, RANBP17, GABRB2, MINK1, TXLNA, RAD9B, PIWIL4, SASH1, EXD2, DLGAP2, TRAPPC10, CAP2, INCENP, AKR1C2, MPI, ABCA2, CIC, TIPIN, TSPYL5, GORASP2, CSAD, TBC1D8B, ATP6V1A, SLC25A29, MAPK8IP3, CIT, VPS25, BLK, DNAH2, TBCB, PEAR1, NID2, TCF7L1, TLR10, G3BP2, LAMA1, MAP4K1, USP45, FBXO11, UQCRC2, SPAG9, LAMA3, TRRAP, TEKT1, KDR, SND1, EME2, NUP188, PC, ATP11C, AGAP2, KYAT3, SMC3, CNOT6, DAP3, HEXIM1, PIK3C2A, DMPK, ARHGAP21, PIAS4, AGAP1, TTC17, NDUFA13, ABR, CNOT4, ERP44, WDR37, CARMIL2, TSNARE1, ALDH5A1, BEST3, CNGB1, PTPRF, FBXO43, DMXL2, SYT7, L3MBTL1, SMC6, GLYCTK, TRPM7, SLC12A4, ELP1, GPC5, C2CD3, PRPS1L1, SELENOI, CERS6, RBM12, CHKB, AKR1B15, UBE3C, CHST2, NUP214, GSKIP, PDGFRB, FRYL, NAV2, PAK6, LAMA2, ATP2B4, UTP20, KANK1, ABCA1, DOHH, LTK, MCF2L2, MYH3, UPF3A, MYO15A, RFX2, APBA1, BLTP2, ABCA13, HMGCS2, PLEKHA8, BCHE, LCA5, MMP3, TANC2, POLA2, ZRANB3, RNF4, CACNA1E, XYLT2, SOX6, CCDC28B, MOCOS, ARX, B9D1, EFNA2, GABRB3, CDK13, TBC1D22B, MAP2K7, SEMA5A, ADGRG4, RBMS3, TRDMT1, SDHA, DXO, SH3RF3, TGM3, ATP2A1, ITSN2, CTCF, MAGEE1, TET2, AKAP9, NMT2, SYNGAP1, DNAH10, GAPVD1, PNPLA7, GCN1, DPYSL2, SRBD1, NUB1, ITGB3, ATP8B2, MYO5A, CHD4, CNPY2, PAOX, HSP90AA1, MUC2, SON, KMT2D, PIK3R2, PLXNB1, PPARGC1B, HCN2, AP2S1, AGO1, UBQLN3, FAP, AP1S2, AGK, HPCA, ARHGEF16, RASAL3, GLRA2, OBSCN, TMF1, USP9X, YTHDC2, TRAPPC11, KCTD3, WDFY3, GON4L, KDM5B, PRKAR1B, SLC17A3, ROBO4, WDFY4, ERBIN, DNAAF1, LETM1, ZEB2, CHD9, CDK18, KLF5, MGAT4B, NAA40, SCN5A, CACNA1C, ADAMTS7, TAF9, POLQ, MED23, PIKFYVE, MROH7, NTN1, PHIP, NOS3, PEX5L, CNOT1, PLCG2, SYNE1, ABL1, N4BP1, ALDH1L1, GUCY1A1, PHF3, ABL2, FBN3, EP300, GLOD4, PXDNL, THSD4, PLXNB2, PLOD3, CERT1, ANK3, TET1, JUP, ORC4, KLHL4, VPS18, MKS1, MACF1, MYO5C, TOP1MT, INTS6, NUP133, MSH6, HNRNPF, DRC2, STK36, TUBB8, YTHDC1, ONECUT1, PRRC2C, CTNNB1, ZC3H4, MAST2, ACP7, TMEM94, PLD4, TBC1D25, GABRA1, ACP2, HNRNPUL1, MRPL50, PGAP6, ABCC4, EIF3B, MIB1, GCM2, POGZ, METTL17, SEC14L5, RBM27, SCN11A, PSMD8, SLC2A9, RYR2, SLC4A4, SLC22A9, ROS1, LZTR1, AP3B2, AGTRAP, SPG11, UBR3, XRN2, NACA, CIBAR2, PPM1B, GNPDA2, CAMSAP1, SUPT16H, SLC4A2, PGM2, STUB1, CPT1C, NFIL3, HDGFL2, SYT14, TBL1XR1, PELI1, KCNH8, SGSM3, ZMYND8, FAM177B, LRP2, HNRNPUL2, EXTL1, ACTRT3, SP7, GPR179, EBF3, SPTBN1, SLC2A10, MPO, TATDN2, DBR1, ABCG1, ICA1, SPEN, ACTN4, ARHGEF11, GYG2, SKIL, LAMB2, CYP4Z1, PPM1A, PCNT, GRAMD1B, FRMD3, STAG1, DPYSL3, DCLK1, TNKS, KCNJ15, SYMPK, ARHGAP30, RFC5, TMEM201, TPST1, ABCC5, NCOR1, SV2A, DOCK7, ATP2B2, XPNPEP2, G6PC2, FOXP3, SLC8A2, ASL, KDELR2, PHF19, MUC5B, SDK1, CSNK2A1, FTSJ3, TRPM6, TLN2, CA3, PHRF1, WDR55, RPL21, HTR1D, PTEN, FAF2, PRKD1, MMP8, CASK, EYA1, MAGEA8, TRAK1, SCARB2, MBNL1, SNAPC3, SESN2, MYO7B, UBR4, RNF123, EGFR, CAT, RPF1, TSC2, SLC16A10, SETD2, RIC8A, GPSM1, AEBP2, PRCP, CACNA1S, INIP, DGAT1, SCN2A, ZFYVE9, PM20D1, TSPAN4, CNTN6, BAIAP2L1, NTN5, DICER1, PDS5A, ADD3, AREL1, KIRREL2, SEC16B, THBS3, PDZD2, MMS22L, RHPN2, SEC24D, MUC6, MCM6, PPP6R2, NCOR2, RBM8A, UNC80, TECRL, ATAD5, MRTFA, TCF3, ANO3, DDR2, ABCA7, RIN2, BRD1, ABI2, CR1, NLGN1, MLH1, EHD2, SGSM1, TNIK, TXNRD1, RRP8, DNAJB6, CBL, TULP4, TFEB, SP3, QTRT2, EDRF1, SMG6, PPP1R3A, UBXN2A, ARMC3, ADAMTSL4, ZDHHC22, U2SURP, CREBBP, ARHGEF4, ATP10A, TRAPPC9, RPH3A, RPS6KA1, LRCH4, MYB, DYTN, AASS, NUDCD1, KIF18A, PAPOLA, MAP2K3, ANGPT2, ITGA2B, KDM2A, DNAJB11, CACNA2D1, DYNC1H1, CUL5, SETX, TIAL1, RYR1, RPTOR, CHSY1, SLC16A5, ITGA7, NOTCH1, RUVBL1, GLMN, DHX9, MFN1, NLGN3, MYH10, PPP1R9A, SMYD1, CRY2, SLC26A7, SLC23A1, ADGRL2, ADCY5, PSD4, NISCH, POU6F1, EFR3B, H2BC11, MTF2, CCDC88C, MYORG, SLC4A1, LYSMD1, JPH3, UBE4A, FAM151A, LRPAP1, MAP3K10, TRIP12, ACE, MDN1, SIN3B, MRPS5, GNAS, SLC35E1, TREH, GNAI1, BRSK2, FEZF2, ATG2B, SLCO4A1, RAPGEF4, TPK1, EPHB1, PRPF8, FAT3, FAAH2, BRD4, MTR, SBF1, AKR1D1, ITPR3, TUBA1A, NOTCH3, KCND3, OTOGL, NCOA1, SLCO1C1, TH, KDM6B, MEGF11, IGF2R, CREBL2, GRIN2B, LAMC1, RFWD3, GAS2L2, CLASP1, RGN, ITGA8, SPECC1L, PTAR1, KCNH3, ASPM, KIF1A, TTN, SLC17A1, KAT6B, DENND5B, DDX23, AKT2, POU3F4, NUAK1, AK1, CCT4, H2AZ2, ITGAV, PTK7, SOX10, DNAH11, SULF2, ATP1A4, BTBD2, NPFFR2, BRF1, GAB3, PRKAA1, CAMK2A, UBE3A, PLD5, SSR1, TLE3, ABCG2

Column: NIHMS1789669-supplement-4.xlsx-S3-Supplemental_Table_3_UAS_variant_transgenic_generation
Caption: 194 UAS-cDNA (106 Ref-Tgs; 88 SSC-Tgs) flies (Figures 1G and S1; Tables S2 and **S3**)
Genes (82): CLIP2, PDGFRB, BCHE, SRCAP, DPYSL3, PEAR1, P4HA2, ALDH3A1, GCLC, TRPM7, PLXDC1, ATP2B2, KCND3, SELENOI, BEST3, NR2F1, ALDH1L1, CLCNKB, HTR1D, LRCH4, PITX1, EPHA1, TSC2, PDK2, ABL2, ACE, CEP135, GPC5, TRPM6, PXDN, AK1, NLGN1, GRK4, USP30, MADD, MINK1, CAMK2A, MYH9, SH2D3C, BAIAP2L1, PRPS1L1, EPHB1, ABCC4, NCOR1, SCARB2, MEGF11, CARS1, CSAD, JUP, MBNL1, NPFFR2, KDR, IRF2BPL, TRPM1, PTK7, ITGA8, ACHE, BMP1, SLCO4A1, SLC8A2, PTPRF, PRKD1, ABCC5, GLRA2, MAP4K1, EXD2, TANC2, CHST2, DPYSL2, PC, RALGAPA1, KDM2A, TRIP12, NTN1, GRIA1, ALDH18A1, NLGN3, SLC23A1, CAT, CTNNB1, PELI1, ELAVL3

Column: NIHMS1789669-supplement-7.xlsx-S6-Supplemental_Table_6_List_of_essential_and_viable_TG4_mutants_and_corresponding_human_gene_constraints
Caption: or presence of identical variant in gnomAD (Lek et al., 2016) (Tables S5 and **S6**)
Genes (93): NTN1, ABL2, ATP2B2, DPP6, NCOR1, TULP4, IRF2BPL, CEP135, GPC5, USP30, SEC14L5, ELAVL3, NLGN1, ABCC4, BAIAP2L1, FGGY, KCND3, LRCH4, PLXDC1, ACHE, KDM2A, GLRA2, PPP1R9A, SLC23A1, NID2, TRPM7, GNAO1, CLCNKB, GRIA1, RIMS2, DPYSL2, PC, MEGF11, MBNL1, GRK4, ABCC5, SRCAP, KDR, CASK, JUP, CHST2, PRPS1L1, SDK2, PEAR1, SH2D3C, UNC80, AK1, GCLC, MYH9, MINK1, PDGFRB, MADD, ZMYND8, PRKD1, BCHE, TRIP12, PTPRF, BMP1, ALDH18A1, MAP4K1, CLIP2, SCARB2, CTNNB1, NPFFR2, ATP10A, BEST3, IGF2R, HTR1D, EPHB1, DLC1, RALGAPA1, CAT, TRPM6, ALDH1L1, EPHA1, PDK2, CSAD, PITX1, TRPM1, TANC2, ITGA8, DDR2, TSC2, DPYSL3, NTN5, MANBA, ALDH3A1, NOS3, MYH3, PXDN, PELI1, P4HA2, ACE

Column: NIHMS1789669-supplement-3.xlsx-S2-Supplemental_Table_2_TG4_mutant_and_UAS_Reference_and_Variant_transgenic_generation
Caption: successful in generating 194 UAS-cDNA (106 Ref-Tgs; 88 SSC-Tgs) flies (Figures 1G and S1; **Tables S2**)
Genes (143): WDFY4, TNKS, CAT, ACE, PTK7, CLIP2, GNAO1, BMP1, FGGY, ZMYND8, KCNH8, SH2D3C, NTN1, P4HA2, ARHGAP21, DNAH7, ATP2B2, TANC2, TRPM7, PCDH15, MTCL3, TRPM6, KDM2A, DPP6, EPHB1, DOCK4, DPYSL2, SLC23A1, PC, SCARB2, PTPRF, SEMA5A, LRCH4, GLRA2, CSAD, MYH3, MINK1, CTNNB1, LRP1, MACF1, LAMA2, SLCO4A1, LAMA1, RIMS2, TRPM1, DPYSL3, MANBA, JUP, KCND3, KCNH3, ABL2, SRCAP, NLGN1, WDFY3, NCOR1, CARS1, EP400, SDK2, MADD, ITGA8, HTR1D, MYO7B, PDGFRB, DOCK1, PELI1, EXD2, CACNA1S, NPFFR2, BCHE, AK1, CEP135, CASK, DST, PLXDC1, GRIA1, GPC5, CAMK2A, YIPF5, GRK4, BEST3, RALGAPA1, FRYL, SEC14L5, BAIAP2L1, MEGF11, ARID1B, USP30, MYH9, EPHA1, KDM2B, PPP1R9A, KDR, PRKD1, CRHR1, ITGA2B, DDR2, SLC8A2, IRF2BPL, IGF2R, PXDNL, PSD4, CACNA1C, PXDN, ALDH18A1, PIEZO2, PITX1, CHST2, TULP4, PRPS1L1, MBNL1, ITPR3, SELENOI, ELAVL3, ABCC4, NID2, ALDH3A1, ATP2B4, TSC2, GCLC, NOS3, KMT2C, TRIP12, MAP4K1, UNC80, ALDH1L1, ATP10A, NR2F1, PDZD2, GRIN2B, PEAR1, TRRAP, NLGN3, DLC1, TMEM201, PNISR, ACHE, ABCC5, GRIK5, TNIK, PDK2, XPNPEP2, NTN5, CLCNKB
